Paper: PMC9723242 (part 2 of 2)
Gene lists read by software from the paper's tables and supplementary files (Rummagene). Names were converted to human gene symbols, whatever the organism studied; row order is not kept.

Column: Table1.XLSX-cluster_3_and_cluster_4-DEGs_between_cluster_3_and_cluster_4
Caption: Click here for additional data file
Genes (2266): A1CF, A2M, AADAC, AASS, ABAT, ABCA6, ABCA8, ABCB1, ABCB11, ABCB4, ABCC1, ABCC2, ABCC6, ABCC9, ABCG1, ABCG2, ABHD1, ABHD11, ABHD12, ABHD14B, ABHD6, ABI3, ABLIM1, ABR, ACAA1, ACADL, ACADM, ACADSB, ACAP1, ACBD4, ACE2, ACKR1, ACKR2, ACOT1, ACOT13, ACOT7, ACOX2, ACP5, ACSL1, ACSL4, ACSL5, ACSL6, ACSM2A, ACSM2B, ACSM3, ACSM5, ACSS1, ACSS3, ACTN2, ACY3, ADA, ADA2, ADAM8, ADAMDEC1, ADAMTS2, ADAMTSL2, ADAMTSL4, ADAP1, ADAP2, ADCY8, ADGRE5, ADGRG1, ADGRG5, ADH1B, ADH1C, ADH4, ADH6, ADHFE1, ADI1, ADK, ADM2, ADRA1B, ADRA2C, ADRB2, AEBP1, AFM, AFMID, AFP, AGMO, AGPAT2, AGR2, AGRN, AGTRAP, AGXT2, AHR, AHSG, AIF1, AIM2, AK3, AKNA, AKR1B1, AKR1C1, AKR1C2, AKR7A3, ALAD, ALAS1, ALDH1A1, ALDH1B1, ALDH1L1, ALDH2, ALDH3A1, ALDH3A2, ALDH4A1, ALDH5A1, ALDH6A1, ALDH9A1, ALDOA, ALOX15B, ALOX5, ALOX5AP, ALPL, ALYREF, AMACR, AMDHD1, AMER1, AMFR, AMIGO2, AMOTL1, ANG, ANGPTL3, ANKFN1, ANKRD13A, ANKRD13D, ANKRD22, ANKRD29, ANKRD37, ANKS4B, ANO9, ANTXR1, ANXA1, ANXA13, ANXA5, AOAH, AOX1, AP1G2, APBB1IP, APCS, APLNR, APOA1, APOA2, APOA5, APOB, APOBEC3C, APOBEC3D, APOBEC3G, APOBEC3H, APOBR, APOC3, APOC4, APOH, APOL3, APOL4, APP, AQP11, AQP3, AQP6, AQP9, AR, ARHGAP11A, ARHGAP15, ARHGAP18, ARHGAP25, ARHGAP27, ARHGAP30, ARHGAP4, ARHGAP45, ARHGAP9, ARHGDIB, ARHGEF1, ARHGEF2, ARHGEF28, ARHGEF6, ARID3A, ARID5A, ARL2, ARL4C, ARMCX3, ARPC1B, ARPC2, ARPC3, ARPC4, ARRB1, ARRB2, ARRDC2, ARSD, ARSL, ASAH1, ASB2, ASF1B, ASGR1, ASNS, ASPDH, ASPG, ASPN, ASPSCR1, ASRGL1, ATF5, ATOH8, ATP13A2, ATP1A1, ATP2A3, ATP6V0E2, ATP8B2, AURKA, AURKB, AXIN2, AXL, AZGP1, B3GALT4, B3GNT3, BAAT, BAIAP2L1, BAIAP2L2, BAK1, BAMBI, BASP1, BATF, BATF2, BAX, BCKDHB, BCL2A1, BCL2L12, BCL6, BDH1, BEX2, BEX3, BEX4, BGN, BHLHE41, BHMT, BHMT2, BICC1, BICDL1, BIN1, BIN2, BIRC3, BIRC5, BLCAP, BLMH, BLVRA, BLVRB, BMAL2, BMF, BMP1, BMP4, BNIP3, BOK, BPHL, BPIFB2, BPNT2, BTG1, BTG2, BTK, BTNL9, BUB1, BUB1B, C11orf71, C12orf75, C16orf54, C19orf33, C1QA, C1QB, C1QC, C1QL1, C1QTNF3, C1orf162, C1orf210, C1orf53, C1orf54, C3AR1, C3orf85, C4B, C4BPA, C4BPB, C5AR1, C6, C7, C8A, C9orf152, CA14, CA4, CA5A, CA9, CAAP1, CACNG4, CADM1, CALHM2, CALHM6, CAMK1D, CAP2, CAPG, CARD11, CARD16, CASP1, CASP4, CAT, CAV2, CAVIN2, CAVIN3, CBLC, CBLN4, CBR1, CCDC170, CCDC196, CCDC28B, CCDC69, CCDC80, CCDC85B, CCDC88B, CCDC88C, CCL13, CCL16, CCL18, CCL19, CCL2, CCL20, CCL21, CCL25, CCL3, CCL3L3, CCL4, CCL4L2, CCL5, CCL8, CCN2, CCNA2, CCNB1, CCNB2, CCND2, CCNE1, CCNF, CCNP, CCR1, CCR2, CCR5, CCR7, CD163, CD180, CD19, CD1C, CD2, CD209, CD24, CD247, CD248, CD27, CD276, CD300A, CD300C, CD300LF, CD36, CD37, CD38, CD3D, CD3E, CD3G, CD4, CD40, CD40LG, CD48, CD5, CD52, CD53, CD55, CD5L, CD6, CD69, CD7, CD72, CD74, CD79A, CD79B, CD83, CD84, CD86, CD8A, CD8B, CD96, CDA, CDC14B, CDC20, CDC25A, CDC25B, CDC25C, CDC42BPA, CDC42EP1, CDC45, CDC6, CDCA3, CDCA4, CDCA5, CDCA7, CDCA8, CDCP1, CDH1, CDH22, CDHR5, CDK1, CDK4, CDK6, CDKN2A, CDKN2D, CDKN3, CDO1, CDT1, CELF2, CEMIP2, CENPA, CENPH, CENPM, CENPU, CENPW, CENPX, CEP55, CERCAM, CERKL, CERS2, CERS5, CES1, CES2, CES3, CES4A, CES5A, CFAP68, CFD, CFHR1, CFHR2, CFHR4, CFHR5, CFI, CFL2, CFP, CGREF1, CHADL, CHAF1B, CHD3, CHI3L1, CHIT1, CHMP4B, CHN2, CHST11, CHST2, CHST7, CIB2, CIITA, CILK1, CKAP4, CKLF, CKS2, CLDN2, CLDN4, CLDN7, CLEC10A, CLEC11A, CLEC2B, CLEC2D, CLEC4A, CLEC4E, CLEC7A, CLGN, CLIC1, CLIC2, CLIC3, CLMN, CLSTN1, CMBL, CMKLR1, CMTM3, CMTM7, CNN2, CNNM1, CNPY3, CNPY4, CNTNAP2, COBLL1, COL14A1, COL16A1, COL18A1, COL1A1, COL1A2, COL3A1, COL4A2, COL5A1, COL5A2, COL6A1, COL6A2, COL6A3, COL7A1, COL9A2, COMP, COQ8A, CORO1A, COTL1, COX7B2, COXFA4L3, CPB2, CPE, CPLX2, CPM, CPN2, CPNE1, CPPED1, CPS1, CPT2, CPVL, CPXM1, CRACR2B, CREB3, CREB3L1, CRIM1, CRIPTO, CRISPLD2, CRLS1, CRP, CRTAM, CRYL1, CRYZ, CSAD, CSAG1, CSF1, CSF1R, CSF2RA, CSF2RB, CSF3R, CST1, CST7, CSTA, CTAG2, CTH, CTHRC1, CTLA4, CTNNA2, CTNND2, CTSC, CTSK, CTSL, CTSS, CTSW, CTSZ, CTXND1, CUX2, CXCL1, CXCL10, CXCL11, CXCL12, CXCL13, CXCL14, CXCL16, CXCL17, CXCL8, CXCL9, CXCR3, CXCR4, CXCR6, CYB5A, CYBA, CYBB, CYP11A1, CYP17A1, CYP1A1, CYP1A2, CYP27A1, CYP2A7, CYP2B6, CYP2C18, CYP2C8, CYP2C9, CYP2D6, CYP2E1, CYP2J2, CYP39A1, CYP3A4, CYP3A43, CYP3A7, CYP4A11, CYP4A22, CYP4F11, CYP4F2, CYP4F22, CYP4F3, CYP7B1, CYP8B1, CYRIA, CYTH4, CYTIP, DAAM1, DAB2, DAO, DAPP1, DBN1, DCN, DCUN1D5, DCXR, DDIT3, DDIT4, DDR1, DDX39A, DECR2, DEF6, DENND2D, DEPDC1B, DEPDC7, DERL3, DGKA, DGKZ, DHRS2, DHTKD1, DIO1, DIPK2A, DISP1, DKK4, DLG3, DLGAP5, DLK1, DMGDH, DNAJC12, DNAJC4, DNMT1, DOCK10, DOCK2, DOCK8, DOK1, DOK2, DOK3, DPEP1, DPP4, DPT, DPYD, DPYS, DPYSL3, DQX1, DRAM1, DRD1, DSG1, DSG2, DSN1, DSP, DTNBP1, DTX3, DTX4, DTYMK, DUOX2, DUOXA2, DUSP2, DUSP4, DUSP5, DUSP9, DYNC1I1, DYNC2I2, DYNLT1, E2F1, EBF4, EBI3, EBPL, ECHDC3, ECM2, ECT2, EEF1A2, EFEMP1, EFEMP2, EFHD2, EFR3A, EGLN2, EGLN3, EGR1, EGR2, EHBP1L1, EHHADH, EIF4E3, EIF4EBP3, ELF4, ELFN1, ELOVL7, EMB, EMID1, EMILIN1, EMILIN2, EMP2, EMP3, ENHO, ENO2, ENPP2, ENPP5, EOMES, EPB41L1, EPB41L2, EPB41L3, EPB41L4B, EPCAM, EPDR1, EPHA1, EPHB2, EPHB6, EPHX1, EPHX2, EPO, EPSTI1, ERICH5, ERMAP, ETFDH, ETNK2, ETNPPL, ETS1, ETV4, ETV5, ETV7, EVA1A, EVA1B, EVI2A, EVI2B, EXOC3L4, EXPH5, EZH2, EZR, F10, F11, F12, F13A1, F13B, F2R, F2RL1, F5, F7, F9, FAAH, FABP1, FABP3, FABP4, FABP5, FADS2, FAM107B, FAM110A, FAM110C, FAM169A, FAM171A1, FAM241B, FAM3B, FAM43A, FAM53B, FAM78A, FAM8A1, FANCE, FANCG, FANCI, FASLG, FAT1, FBL, FBLIM1, FBLN1, FBLN2, FBLN5, FBN1, FBXL5, FBXO31, FCER1G, FCGR1A, FCGR2A, FCGR2B, FCGR3A, FCHO1, FCHSD1, FCMR, FCN1, FCRLA, FDCSP, FEN1, FERMT3, FES, FGA, FGD2, FGD3, FGF2, FGFR2, FGFR3, FGFRL1, FGL2, FGR, FHL3, FHOD1, FITM2, FKBP10, FKBP1A, FLI1, FLNA, FMNL1, FMNL3, FMO1, FMO3, FMO4, FMO5, FMOD, FNBP1, FNIP2, FOLR2, FOXA2, FOXA3, FOXM1, FOXP3, FOXRED2, FOXS1, FPR1, FPR3, FRAT2, FRMD3, FRZB, FSCN1, FST, FSTL1, FSTL3, FURIN, FUS, FXYD1, FXYD2, FXYD3, FXYD5, FYB1, G0S2, G6PC1, G6PD, GABARAPL1, GADD45A, GADD45G, GAL3ST1, GAL3ST4, GAS7, GATA3, GATM, GBP1, GBP2, GBP4, GBP5, GCAT, GCKR, GCLC, GEM, GFRA1, GGH, GGT1, GGT5, GGTA1, GIMAP1, GIMAP4, GIMAP6, GIMAP7, GINS1, GINS2, GLDC, GLDN, GLIPR2, GLIS2, GLS, GLT1D1, GLTP, GLUD1, GLUL, GLYAT, GLYATL1, GMFG, GMIP, GNA15, GNAI1, GNAZ, GNB4, GNE, GNG2, GNG4, GNG5, GNGT2, GNLY, GNPDA1, GPAM, GPBAR1, GPC3, GPC6, GPD1L, GPHN, GPNMB, GPR132, GPR143, GPR171, GPR183, GPR34, GPR65, GPR68, GPR88, GPRIN3, GPSM3, GPT, GPT2, GPX2, GPX3, GPX7, GREB1, GREM2, GRHPR, GRK3, GRPR, GSTP1, GTF3C6, GTSE1, GTSF1, GYG1, GYPC, GYS2, GZMA, GZMB, GZMH, GZMK, GZMM, H1-2, H2AC11, H2AC25, H2AC6, H2AC8, H2AX, H2AZ1, H2BC12, H2BC4, H2BC5, H3C10, H4C8, H4C9, H6PD, HABP2, HABP4, HADH, HAGH, HAL, HAO1, HAO2, HAPLN3, HAVCR2, HCK, HCLS1, HCST, HDAC7, HEG1, HENMT1, HEPACAM, HEYL, HFE, HGD, HGF, HHAT, HHIPL2, HIBADH, HID1, HJURP, HJV, HK1, HK3, HKDC1, HLA-A, HLA-B, HLA-C, HLA-DMA, HLA-DMB, HLA-DOA, HLA-DOB, HLA-DPA1, HLA-DPB1, HLA-DQA1, HLA-DQA2, HLA-DQB1, HLA-DQB2, HLA-DRA, HLA-DRB1, HLA-DRB5, HLA-E, HLA-F, HLF, HMGA1, HMGB2, HMGB3, HMGN1, HMGN2, HMOX1, HNF4A, HOGA1, HOMER3, HP, HPD, HPGD, HPR, HPSE, HPX, HS3ST3B1, HS6ST1, HSD11B1, HSD17B13, HSD17B4, HSD17B6, HSD17B8, HSDL2, HSH2D, HSP90B1, HSPA6, HTR2B, HTRA3, HVCN1, HYAL1, ICAM1, ICOS, ID1, ID3, IDNK, IDO1, IER2, IER3, IFI16, IFI27L2, IFITM1, IFITM10, IFNG, IFNGR1, IFNGR2, IFT52, IGF2BP1, IGF2BP2, IGFALS, IGFBP1, IGFBP2, IGFBP3, IGFBP6, IGFBP7, IGL, IGLL5, IGSF1, IGSF23, IGSF3, IGSF6, IGSF8, IKBKE, IKZF1, IKZF3, IL10RA, IL12RB1, IL13RA1, IL15RA, IL16, IL17RE, IL18, IL18BP, IL1R1, IL21R, IL22RA1, IL27RA, IL2RA, IL2RB, IL2RG, IL34, IL4I1, IL4R, IL6R, IL7R, IMPDH1, INAFM2, INAVA, INHBC, INHBE, INPP5D, INSIG1, INSIG2, IQGAP1, IQGAP2, IRF1, IRF3, IRF4, IRF6, IRF8, IRS1, IRS2, ISG20, ISLR, ISYNA1, ITGA3, ITGA5, ITGA6, ITGAE, ITGAL, ITGAM, ITGAX, ITGB2, ITK, ITM2A, ITM2C, ITPKA, ITPR2, ITPR3, JAK3, JAML, JCHAIN, JPT1, JSRP1, JUNB, KANK1, KAT2B, KCNAB2, KCNB1, KCND3, KCNJ8, KCNK1, KCNK5, KCNK6, KCNN4, KCNU1, KCTD12, KCTD17, KDELR3, KDF1, KHK, KIAA0040, KIAA0930, KIF11, KIF18B, KIF20A, KIF23, KIF2C, KIF4A, KIFC1, KLF15, KLF2, KLF5, KLF9, KLHDC9, KLHL21, KLHL6, KLK4, KLRB1, KNG1, KPNA2, KRT19, KRT23, KRT7, LACTB2, LAD1, LAG3, LAIR1, LAMA3, LAMB1, LAMP3, LAPTM4B, LAPTM5, LAT2, LBH, LCK, LCN2, LCP1, LCP2, LDAF1, LDHB, LDHD, LDOC1, LECT2, LEPR, LFNG, LGALS1, LGALS2, LGALS3, LGALS3BP, LGALS9, LGI4, LGMN, LGR5, LIF, LIG1, LILRA5, LILRB1, LILRB2, LILRB4, LIMD2, LIMK1, LIN28B, LIN7A, LIPC, LMNB1, LMNB2, LMO7, LMOD1, LOC102724971, LOXL1, LOXL4, LPAR2, LPAR5, LPAR6, LPCAT1, LPCAT4, LPXN, LRP1, LRP10, LRRC1, LRRC25, LSP1, LSR, LST1, LTA, LTB, LTBP2, LTBP4, LUM, LXN, LY6E, LY86, LY96, LYL1, LYNX1, LYPLAL1, MACROH2A1, MACROH2A2, MAFB, MAGEA1, MAGEA12, MAGEA3, MAGEA6, MAGEB2, MAGED1, MAL, MAL2, MAN2B1, MANF, MAOA, MAOB, MAP3K5, MAP3K8, MAP4K1, MAP7D1, MAPK13, MAPRE1, MARCHF8, MARCHF9, MARCKS, MARCKSL1, MARCO, MARVELD1, MASP1, MASP2, MAT1A, MATK, MBL2, MCCC2, MCCD1, MCEE, MCM2, MCM3, MCM4, MCM5, MCM6, MCM7, MCOLN2, MCRIP1, MCUB, MDFI, MDK, MEI1, MELK, MELTF, MEP1A, MERTK, MEST, METRNL, METTL9, MFAP2, MFAP3L, MFAP4, MFGE8, MFNG, MFSD6, MGLL, MGP, MGST1, MIA3, MICAL1, MICB, MIDN, MILR1, MIMS2, MINPP1, MIS18A, MISP, MKI67, MLXIPL, MMD, MME, MMP11, MMP12, MMP14, MMP19, MMP2, MMP24, MMP7, MMP9, MND1, MNDA, MOB3A, MOCS2, MOGAT2, MOXD1, MPDZ, MPEG1, MRC1, MRC2, MROH2A, MS4A1, MS4A4A, MS4A6A, MS4A7, MSC, MSI1, MSMO1, MSR1, MT-ATP8, MT-CYB, MT-ND2, MT-ND4, MT-ND4L, MT-ND5, MT-ND6, MT1A, MT1G, MT1X, MTARC2, MTHFD1, MTHFD1L, MTHFD2, MTMR11, MTSS1, MTTP, MUC13, MUC5B, MXI1, MXRA8, MYBL2, MYCL, MYH3, MYH4, MYL6B, MYL9, MYLK, MYO1B, MYO1D, MYO1E, MYO1F, MYO1G, MYOF, MYORG, MYRIP, MZB1, NAALADL1, NADK2, NAGK, NAGS, NAT2, NAV2, NBDY, NBEAL2, NCALD, NCAPD2, NCAPG, NCAPH, NCEH1, NCF1, NCF2, NCF4, NCK2, NCKAP1L, NCOR2, NCR3, NDC80, NDN, NDRG1, NECAB2, NECTIN2, NEDD4, NEK2, NEK3, NEU4, NEURL3, NFAM1, NFATC2, NFE2L3, NFIA, NFIX, NFKBIE, NIBAN1, NIBAN2, NIPSNAP2, NKD1, NKG7, NLRC5, NMB, NMT2, NNT, NOTUM, NPC2, NPR2, NPTX2, NPW, NR0B2, NR1I2, NR1I3, NREP, NRGN, NRM, NRROS, NRSN2, NRXN2, NTS, NUBPL, NUDT1, NUDT14, NUDT6, NUDT7, NUF2, NUGGC, NUP210, NUSAP1, NXT1, OAF, OAT, OAZ1, ODAM, OGDHL, OGFR, OIP5, OLFML2B, OLFML3, ONECUT2, OR2I1, ORC1, OSBPL3, OSCAR, OSGIN1, OSTF1, OTC, OTULINL, OXER1, P2RX4, P2RY10, P2RY13, P2RY6, P3H3, P3H4, PACRG, PACS1, PAFAH1B3, PAG1, PAGE2, PAGE4, PAH, PAK1, PALM, PAM, PANX1, PANX2, PAPLN, PAQR5, PARM1, PARP12, PARP8, PARVG, PBK, PBLD, PC, PCBD1, PCED1B, PCK1, PCK2, PCLAF, PCOLCE, PCP4, PCSK9, PCTP, PCYOX1, PDCD1, PDCD1LG2, PDE4A, PDE6G, PDE7A, PDE9A, PDGFRA, PDIA2, PDK3, PDK4, PDLIM7, PDZK1, PEBP1, PECR, PEDS1, PEG10, PELI1, PEX11A, PEX11G, PFDN4, PFKFB1, PFKFB3, PFN1, PFN2, PGC, PGF, PGLYRP2, PGP, PGRMC1, PHAF1, PHF19, PHGDH, PHLDA1, PHLDA2, PHLPP1, PHYHD1, PHYHIPL, PI3, PIF1, PIGS, PIGU, PIK3CD, PIK3IP1, PIK3R5, PILRA, PIM2, PIP4K2A, PIPOX, PKDCC, PKIB, PKLR, PKM, PLA2G1B, PLA2G2C, PLA2G2D, PLA2G7, PLAAT2, PLAAT4, PLAC8, PLAU, PLAUR, PLBD1, PLCB2, PLCXD1, PLD1, PLD3, PLEK, PLEK2, PLEKHA2, PLEKHA4, PLEKHB1, PLEKHG2, PLEKHG6, PLEKHO1, PLEKHO2, PLG, PLIN1, PLIN3, PLK1, PLP2, PLPP1, PLPPR1, PLTP, PLXNA1, PLXNC1, PLXND1, PMEPA1, PMP22, PNMA1, PNP, PNPO, PODN, PON1, POR, POSTN, POU2AF1, PPARA, PPL, PPM1M, PPP1R14B, PPP1R18, PPP1R1A, PPP1R3G, PPP1R9B, PPT1, PRAG1, PRAME, PRAP1, PRC1, PRDM1, PREB, PRELP, PREX1, PRF1, PRG4, PRKAA2, PRKCB, PRKCD, PRKCQ, PRMT1, PRMT2IP, PRMT6, PRNP, PROC, PROS1, PROX1, PRR11, PRR15L, PRR5L, PRSS3, PRSS8, PRXL2A, PRXL2B, PSMB10, PSMB8, PSMB9, PSMG3, PSTPIP1, PTAFR, PTGDS, PTGER4, PTGR1, PTGS1, PTN, PTP4A3, PTPN22, PTPN6, PTPN7, PTPRC, PTTG1, PYCARD, PYHIN1, QDPR, QSOX1, RAB20, RAB27A, RAB31, RAB32, RAB33A, RAB34, RAB3IL1, RAB42, RAB7B, RAB8B, RABL6, RAC2, RAD51, RAMP1, RANBP10, RANGAP1, RANGRF, RAP2B, RASA3, RASAL3, RASD1, RASGRP1, RASL10B, RASL11A, RASSF2, RASSF3, RASSF5, RASSF7, RBBP9, RBCK1, RBM24, RBM38, RBP1, RBP4, RBP7, RCAN2, RCAN3, RCC2, RCL1, RCN3, RCSD1, RDH12, RDH16, RDH5, REC8, RECQL4, REEP4, REG1A, REG1B, REG3A, RELB, REN, RENBP, RETSAT, RFC2, RFC4, RFTN1, RGN, RGS1, RGS10, RGS19, RGS2, RGSL1, RHBDL3, RHBG, RHEX, RHNO1, RHOB, RHOBTB1, RHOG, RHOH, RIDA, RIPK2, RIPK3, RIPPLY1, RMI2, RNASE1, RNASE6, RNASEH2A, RNASET2, RNF128, RNF166, RNF19B, RNF43, RNLS, ROCK2, RORA, RORC, RPL21, RPL22L1, RPL23A, RPL27A, RPL28, RPL39L, RPLP2, RPP25, RPS19, RPS21, RPS29, RPS3, RPS4Y1, RPS6KA1, RPSA, RRAD, RRM2, RSPO2, RTL8A, RTL8B, RTL8C, RTP3, RUNDC3B, RUNX3, RUSF1, RXRG, S100A11, S100A13, S100A14, S100A16, S100A4, S100A6, S100A8, S100A9, S100B, S100P, S1PR2, S1PR4, SAA1, SAA2, SAA2-SAA4, SACK1G, SALL1, SALL2, SAMD9L, SAMHD1, SAMSN1, SASH3, SC5D, SCD, SCG5, SCGN, SCIMP, SCP2, SCPEP1, SDC1, SDC3, SDCBP2, SDS, SDSL, SEC14L2, SEC61G, SECTM1, SEL1L3, SELENBP1, SELENOM, SELENON, SELENOP, SELENOW, SELL, SELPLG, SEMA3B, SEMA4A, SEMA4D, SEPTIN1, SEPTIN4, SEPTIN6, SERINC2, SERPINA10, SERPINB9, SERPINC1, SERPIND1, SERPINE1, SERPINE2, SERPINH1, SFI1, SFT2D1, SFXN1, SFXN3, SGCE, SH2D1A, SH2D2A, SH3BGRL, SH3BGRL2, SH3BGRL3, SH3BP1, SH3BP4, SH3D19, SH3GL3, SHBG, SHC2, SHF, SHH, SHISA4, SHKBP1, SHMT1, SHROOM1, SIAE, SIAH2, SIGLEC1, SIGLEC10, SIGLEC14, SIGLEC7, SIGLEC9, SIPA1, SIRAL2, SIRPG, SIRT5, SIT1, SKA1, SKA3, SKAP1, SLA, SLA2, SLAMF1, SLAMF6, SLAMF7, SLAMF8, SLC10A1, SLC12A1, SLC12A2, SLC12A8, SLC12A9, SLC13A2, SLC13A3, SLC13A5, SLC15A1, SLC15A3, SLC16A1, SLC16A11, SLC16A12, SLC16A13, SLC16A2, SLC16A3, SLC17A1, SLC17A2, SLC17A3, SLC17A9, SLC18B1, SLC1A1, SLC1A2, SLC1A5, SLC1A7, SLC20A1, SLC22A11, SLC22A12, SLC22A3, SLC22A4, SLC22A7, SLC23A2, SLC25A13, SLC25A18, SLC25A24, SLC25A25, SLC25A30, SLC25A42, SLC27A3, SLC27A5, SLC28A1, SLC2A12, SLC2A2, SLC2A3, SLC2A6, SLC30A1, SLC30A10, SLC30A2, SLC37A2, SLC38A2, SLC39A4, SLC43A2, SLC43A3, SLC44A2, SLC45A3, SLC46A3, SLC47A1, SLC4A4, SLC51B, SLC52A2, SLC5A6, SLC66A3, SLC6A12, SLC6A13, SLC6A2, SLC6A6, SLC75A1, SLC7A7, SLC9A1, SLC9A9, SLCO1B1, SLCO1B3, SLCO4C1, SLFN11, SLFN13, SLPI, SMCO4, SMIM10, SMIM24, SMIM32, SMOC1, SMOC2, SMOX, SMPD2, SMPX, SMR3A, SMYD2, SNORC, SNRPB, SNRPD1, SNRPD2, SNRPF, SNRPN, SNX20, SNX7, SOAT2, SOCS1, SOCS3, SOD1, SOD3, SORBS2, SORCS2, SORD, SORL1, SOWAHC, SOWAHD, SOX4, SP140, SP5, SPAG5, SPARC, SPARCL1, SPATC1L, SPC24, SPC25, SPDYC, SPHK1, SPI1, SPINDOC, SPINK1, SPINT1, SPINT2, SPN, SPOCK2, SPRING1, SPTSSB, SRARP, SRD5A1, SRD5A2, SRGN, SRI, SS18L1, SSTR1, ST3GAL6, ST6GALNAC4, ST8SIA4, STAB1, STAC3, STARD10, STAT1, STAT4, STAT5A, STBD1, STEAP1, STING1, STK10, STK17B, STK26, STMN1, STMN2, STMN3, STPG3, STX11, STX3, STXBP2, SULF1, SULF2, SULT1B1, SULT2A1, SULT4A1, SUSD2, SUSD4, SYBU, SYK, SYNJ2, SYT11, SYT12, SYT7, SYTL1, SYTL3, SYTL4, TACC3, TAGAP, TAGLN, TAMALIN, TAP1, TAP2, TASL, TAT, TAX1BP3, TBC1D10C, TBX15, TBX21, TBX3, TBX4, TBXAS1, TC2N, TCEAL1, TCEAL3, TCEAL8, TCEAL9, TCF19, TCF7, TCF7L1, TCIRG1, TCN2, TDO2, TEAD2, TEDC2, TENM2, TENT5C, TERB2, TESC, TFF1, TFF2, TFF3, TFPI, TFPT, TFR2, TGFB1, TGFBR3L, TGIF2, TGM3, THBS1, THBS2, THBS4, THEMIS2, THNSL1, THNSL2, THSD1, THY1, TIGIT, TIMD4, TIMM17A, TIMP1, TIMP2, TIPE2, TJP3, TLCD4, TLDC2, TLE3, TLNRD1, TLR2, TLR4, TLR8, TM4SF4, TM6SF2, TM7SF2, TMC4, TMC6, TMC8, TMCC1, TMED3, TMEM100, TMEM106A, TMEM119, TMEM150C, TMEM156, TMEM160, TMEM184B, TMEM192, TMEM243, TMEM245, TMEM252, TMEM254, TMEM45A, TMEM45B, TMEM47, TMEM51, TMEM64, TMEM91, TMIGD3, TMOD1, TMSB10, TMSB4X, TMT1A, TNC, TNFAIP8, TNFRSF14, TNFRSF17, TNFRSF18, TNFRSF19, TNFRSF1B, TNFRSF21, TNFRSF25, TNFRSF4, TNFSF10, TNFSF12, TNFSF13B, TNIK, TNNC1, TNS3, TOB1, TOM1L1, TOP2A, TOR1AIP2, TOR4A, TOX2, TOX3, TPM2, TPM4, TPMT, TPST1, TPX2, TRAF3IP3, TRAFD1, TRAT1, TREH, TREM2, TRIB2, TRIB3, TRIM15, TRIM22, TRIM31, TRIM47, TRIM71, TRIP13, TRIP6, TRNP1, TROAP, TRPM2, TRPV2, TRPV4, TSC22D1, TSKU, TSPAN12, TSPAN15, TSPAN3, TSPAN5, TST, TTC36, TTC38, TTC9, TTK, TTPA, TTYH3, TUBA1A, TUBA1C, TUBA3C, TUBA4A, TUBB6, TUT7, TWF2, TYMP, TYMS, TYROBP, UAP1L1, UBASH3A, UBD, UBE2C, UBE2L6, UBE2Q2, UBE2QL1, UBE2S, UBE2T, UBXN10, UCHL1, UCP2, UGCG, UGT1A1, UGT1A3, UGT1A4, UGT1A6, UGT1A9, UGT2B10, UGT2B15, UGT2B4, UGT2B7, UHRF1, UNC119, UNC13D, UNC93A, UNC93B1, UPB1, UPK3A, UPP1, UROC1, USH1C, UST, VAMP8, VASP, VAV1, VCAM1, VCAN, VEGFB, VEGFD, VIL1, VIM, VMO1, VNN1, VNN2, VOPP1, VRK1, VSIG1, VSIG4, VSIR, VSTM2L, VSTM4, WARS1, WAS, WASHC3, WDFY4, WDR54, WFDC2, WIPF1, WLS, WSB1, XCL1, XCL2, YBX3, YWHAZ, ZAP70, ZBED2, ZBP1, ZBTB18, ZBTB38, ZDHHC14, ZDHHC20, ZFAND5, ZIC2, ZMAT1, ZMYND12, ZMYND15, ZNF385A, ZNF385B, ZNF385D, ZNF496, ZNF503, ZNF648, ZNF683, ZNF83, ZWINT, ZYX

Column: fgene-13-1042540.pdf-3-Gene
Genes (21): ALCAM, CD276, CD58, CD8A, CLDN14, CLDN6, CNTNAP1, ICAM1, IGSF11, ITGAM, ITGAV, ITGB7, JAM2, MPZ, MPZL1, NECTIN1, NRCAM, PTPRF, SDC3, SELP, VCAN

Column: fgene-13-1042540.pdf-5-IGSF11
Genes (8): ALCAM, CD8A, CLDN6, CNTNAP1, ITGB7, JAM2, MPZ, SDC3
